Source: Rummagene, which extracts columns of genes from supplementary tables. Genes are given as human symbols even where the study used another organism, and not in the table's order.

Genes (39): APOBEC3G, ARID3A, ARL4C, CAPG, CAST, CCDC174, CLTC, CTSS, DAZAP2, DDX39B, DPYSL2, EFHD2, EIF4A3, EMP3, ETF1, ETFB, GBP1, GBP2, HLA-E, HLA-F, IQGAP1, ITGB7, LARP7, NAMPT, NFKBID, PCED1B, PSMB10, PTMS, RBCK1, RGCC, SEMA4D, SETBP1, SLC2A3, TALDO1, TCF4, TRIM38, TRIM56, VIM, YTHDC1
Column: 12967_2024_4860_MOESM3_ESM.xlsx-Sheet1-Unnamed_1
Caption: The genes identified through LASSO analysis within B-cell subtypes are provided in Additional file **3**  Additional file 3: Table S2. The key module genes

Genes (11): AIM2, CHCHD10, RPL30, RPL32, RPL34, RPL37, RPL9, RPS11, SMIM14, TOMM7, TXNIP
Column: 12967_2024_4860_MOESM3_ESM.xlsx-Sheet1-Unnamed_2
Caption: The genes identified through LASSO analysis within B-cell subtypes are provided in Additional file **3**  Additional file 3: Table S2. The key module genes

Genes (18): AHNAK, B2M, CALM1, EIF1, HLA-F, IDI1, NABP1, NFKBID, RASGEF1B, RGS1, RSRP1, SC5D, SLC2A3, SMIM14, TCF4, TOMM7, TUBA1A, YPEL5
Column: 12967_2024_4860_MOESM3_ESM.xlsx-Sheet1-Unnamed_3
Caption: The genes identified through LASSO analysis within B-cell subtypes are provided in Additional file **3**  Additional file 3: Table S2. The key module genes

Genes (24): CCDC88A, CCPG1, CHPF, CPEB4, DAD1, EIF2AK4, ISG20, KCNK6, KRTCAP2, LGALS1, LMAN1, LRRC59, NT5DC2, NXPE3, P4HB, PSAP, PSME2, RGS1, SEC14L1, SLAMF7, SRPRB, TECR, TP53INP1, TRAM2
Column: 12967_2024_4860_MOESM3_ESM.xlsx-Sheet1-Unnamed_5
Caption: The genes identified through LASSO analysis within B-cell subtypes are provided in Additional file **3**  Additional file 3: Table S2. The key module genes

Genes (18): ACP5, AHNAK, AIM2, ANXA6, CAPG, CAST, EMP3, GAPDH, HIPK2, HLA-E, KYNU, PTP4A2, PTPN6, TAPBP, TKT, VIM, ZBTB7A, ZFAND6
Column: 12967_2024_4860_MOESM3_ESM.xlsx-Sheet1-Unnamed_6
Caption: The genes identified through LASSO analysis within B-cell subtypes are provided in Additional file **3**  Additional file 3: Table S2. The key module genes

Genes (41): ACP5, AHNAK, AIM2, APBB1IP, APOBEC3G, B4GALT1, CAPG, CAST, CREBRF, CTSB, DDX21, EMP3, GBP1, GPBP1, ISG15, ITGB1, KPNB1, MOB1A, MT-CO1, MTSS1, OGA, PRDX1, PTP4A2, RASGEF1B, RGCC, RGS1, RSRC2, SEMA4D, SETBP1, SH3BGRL3, SLC2A3, SP110, ST3GAL5, TCF4, TFEB, TNFAIP8, TRANK1, TRIM38, TRIM56, USP6NL, VASP
Column: 12967_2024_4860_MOESM3_ESM.xlsx-Sheet1-Unnamed_7
Caption: The genes identified through LASSO analysis within B-cell subtypes are provided in Additional file **3**  Additional file 3: Table S2. The key module genes

Genes (17): ABRACL, ASB13, CLTC, ESD, LARP7, MYO1C, PDGFD, PDLIM2, PRDX6, PSMB8, PTPN6, SLCO3A1, SNX17, STIM2, TKT, TRIM38, WDR1
Column: 12967_2024_4860_MOESM3_ESM.xlsx-Sheet1-Unnamed_9
Caption: The genes identified through LASSO analysis within B-cell subtypes are provided in Additional file **3**  Additional file 3: Table S2. The key module genes

Genes (7): DNAAF1, HDLBP, KDELR2, KRTCAP2, LMAN1, PDIA6, SLAMF7
Column: 12967_2024_4860_MOESM3_ESM.xlsx-Sheet1-Unnamed_10
Caption: The genes identified through LASSO analysis within B-cell subtypes are provided in Additional file **3**  Additional file 3: Table S2. The key module genes

Genes (34): ABRACL, AHCY, AKR1B1, ANXA5, BUD23, CALM1, CALU, CCDC88A, CLTC, DAD1, ETFB, GANAB, GMNN, HDLBP, ISG20, KDELR2, LGALS1, LMAN1, LRRC59, LSM3, MRPS6, NT5DC2, P4HB, PRDX6, PSMB8, PTP4A2, RGS1, SLCO3A1, SLTM, SUZ12, TALDO1, TKT, VDAC2, WDR1
Column: 12967_2024_4860_MOESM3_ESM.xlsx-Sheet1-Unnamed_11
Caption: The genes identified through LASSO analysis within B-cell subtypes are provided in Additional file **3**  Additional file 3: Table S2. The key module genes

Genes (11): CTSB, KDELR2, KRTCAP2, LMAN1, P4HB, PDIA6, PSAP, RGCC, SLAMF7, SRPRB, TMED9
Column: 12967_2024_4860_MOESM3_ESM.xlsx-Sheet1-Unnamed_12
Caption: The genes identified through LASSO analysis within B-cell subtypes are provided in Additional file **3**  Additional file 3: Table S2. The key module genes

Paper: PMC10787393
